Paper: PMC8558486
Gene lists read by software from the paper's tables and supplementary files (Rummagene). Names were converted to human gene symbols, whatever the organism studied; row order is not kept.

Column: Table_3.DOCX-0-Gene; Table_3.DOCX-1-Gene; Table_3.DOCX-2-Gene; Table_3.DOCX-3-Gene
Caption: immune cells and adaptive immune cells, after adjustment for tumor purity (Figure 8A and **Supplementary Table 3**)  Click here for additional data file
Genes (19): IFIT1, CCNA2, STAT1, CCNB1, RSAD2, OAS1, ITGAX, CDC20, RIGI, BUB1, KIF11, ISG15, NCAPG, TTK, MX1, FABP4, IFI44, BUB1B, LIPE

Column: Table_2.XLSX-BRCA2-Transcription_Factor
Caption: were found to be enriched in the turquoise and purple modules (Figure 2 and **Supplementary Table 2**)  Click here for additional data file
Genes (76): CTBP2, E2F4, EGR2, PML, MECOM, FOXM1, CNOT3, R3HDM2, EP300, EZR, NFYC, POLI, BCL3, ODC1, FOS, FLT1, CEBPB, CHD1, MTHFD1, SMAD3, HOXB8, KLF4, CENPB, LHX2, LHX3, SIN3A, FOXA2, TPI1, PURA, SRF, TFDP1, E2F1, JAZF1, DDX53, SPIB, LEF1, STAT1, ZNF143, BATF, SPI1, CTCF, KLF1, E2F7, ATF3, MYBL2, ZBTB7A, SUZ12, ZIC3, TFAP2A, MTA3, FOXA1, STAT5A, NFYA, TGIF2LY, PBX3, NFYB, MTF1, CAMTA2, RELB, HAND1, AFF4, JUND, ERG, IRF1, EBF1, REST, E2F3, TCF12, MEF2C, STAT3, NFKB1, IRF9, RAD21, HOXC11, GPAM, ZBTB14

Column: Table_2.XLSX-BRCA1-Transcription_Factor
Caption: were found to be enriched in the turquoise and purple modules (Figure 2 and **Supplementary Table 2**)  Click here for additional data file
Genes (17): IRF4, HSFY2, NFYB, E2F1, MYBL2, TRIM69, E2F4, TBX21, NFYC, TFDP1, IRF1, E2F7, SIN3A, STAT1, E2F2, FOXM1, STAT2
